Paper: PMC12398498
Gene lists read by software from the paper's tables and supplementary files (Rummagene). Names were converted to human gene symbols, whatever the organism studied; row order is not kept.

Column: 41392_2025_2363_MOESM2_ESM.xlsx-Sheet2-Unnamed_4
Genes (28): CSF3, CSF3R, CUL5, ELOB, GAB2, GRB2, HCK, JAK1, JAK2, KRAS, LYN, PTPN11, RNF7, RPS27A, SHC1, SOCS1, SOCS3, STAT1, STAT3, STAT5A, SYK, TYK2, UBA52, UBB, UBC, UBE2D1, UBE2D2, UBE2D3
